Paper: PMC3869358
Gene lists read by software from the paper's tables and supplementary files (Rummagene). Names were converted to human gene symbols, whatever the organism studied; row order is not kept.

Column: ddt430.nxml--Locus_name
Caption: of CpG–methylation with metabolite concentrations (CpG–metabotype associations) are presented in Figure 3. We identified 62**1**  CpG–metabotype associations limited to loci that also show a strong association with a genetic variantACADSPYROXD2NAT8ACADMOPLAHFADS1UGT1ASULT2A1
Genes (7): ACADM, ACADS, FADS1, NAT8, OPLAH, PYROXD2, SULT2A1

Column: supp_ddt430_ddt430supp_tables.xlsx-Supp_Tab_2-annotation
Caption: Supplementary Data
Genes (14): ABCG1, ACADM, ACADS, CPT1A, DHCR24, FADS1, MYO5C, NAT8, OPLAH, PYROXD2, SLC25A22, SULT2A1, TXNIP, UGT2B15

Column: supp_ddt430_ddt430supp_tables.xlsx-Supp_Tab_2-UCSC_RefGene_Name
Caption: Supplementary Data
Genes (474): AARS2, ABHD15, ABHD16B, ABHD5, ABTB3, ACAD8, ACADS, ACAT1, ACSF2, ACVR1B, ADAP1, ADCY7, ADGRG3, ADISSP, ADORA2A, AGXT, AHDC1, AHRR, AIP, AKAP1, ANKRD11, ANKRD46, ANKS3, AOAH, ARHGDIA, ARHGEF10, ARID3A, ARK2C, ARL8A, ARRDC1, ASB8, ASGR1, ASPSCR1, ATAD3B, ATG16L2, ATP6V1E2, AZU1, B4GALT1, B4GALT5, B4GALT7, BAHCC1, BAIAP2L1, BCAT1, BFSP1, BGLAP, BICRA, C4BPA, CA6, CACNA2D4, CACUL1, CARS2, CAVIN1, CCDC85C, CCDC88B, CCDC88C, CCDC92, CCL1, CCND2, CD300LB, CD5L, CDA, CDC42BPB, CDC73, CDH1, CDH23, CDH5, CDHR2, CEACAM6, CEBPE, CERK, CFAP53, CFAP65, CHCHD5, CHI3L1, CHST15, CHSY1, CLIC1, CMIP, CNP, COL23A1, COL9A2, COPG1, CPEB3, CPNE2, CRLF3, CSF1R, CTSG, CUL3, CXXC5, CYB561, CYB5R2, CYC1, CYFIP1, CYP2S1, D2HGDH, DAAM2, DAB1, DAPP1, DDAH2, DENND3, DHCR24, DHODH, DHRS4L2, DNAJB6, DNAJC1, DNAJC5, DOCK10, DOK1, DUSP14, DYNC2I1, DYNLT2B, EBF4, ECE1, ECPAS, EHD1, ELANE, ELOVL3, EMC1, ENO1, EPHA2, ETS2, EXD3, F12, F2RL1, F2RL3, FADS1, FADS2, FAHD2B, FAM161B, FAM53B, FARSA, FAT3, FBXL18, FCER1G, FCRLB, FHOD1, FLT1, FNDC3A, FOLR3, FOSL2, FOXK1, FRY, FTSJ3, FURIN, FUT4, G0S2, GALNS, GALNT12, GALNT2, GBE1, GCNT2, GFI1, GLIS1, GMDS, GNAI2, GNB1, GNG12, GOLT1A, GPAA1, GRAMD4, GRK2, GRK5, H6PD, HDAC4, HECA, HELZ, HEXIM1, HHEX, HHIPL2, HK2, HLA-DMA, HLA-DMB, HLX, HOXA5, HS3ST3B1, IFNGR2, IFT140, IGF2BP3, IGFBP4, INPP5A, INTS3, ISL2, ITGA5, ITGAE, ITPRIP, JAK1, JARID2, KCNE1, KCNK5, KDM4B, KIAA0319L, KIAA0513, KIAA0753, KIAA1549L, KIAA1671, KIF13B, KIF6, KIRREL1, KLF11, KLHL3, KLHL30, KMT5A, KRT17, KRT23, KSR1, KY, LAG3, LAMC3, LARP4B, LARS2, LCK, LDB1, LEP, LETM1, LGALSL, LMF1, LPCAT1, LRG1, LRIG1, LRP4, LRP5, LRRC8B, LTC4S, M1AP, MACROD1, MAML1, MAN2A2, MAPRE3, MCCC2, MCF2L2, MCM2, MED29, MEFV, MEIS1, METTL22, MICAL2, MICALL2, MIDEAS, MLLT1, MND1, MPO, MRPS7, MSRB1, MTG2, MUS81, MXD4, MYO1G, MYO5C, N4BP3, NADK, NBEAL2, NCKAP5L, NDUFS6, NHERF1, NKG7, NLK, NLRC4, NMUR1, NOL7, NOP53, NOTCH4, NPC1, NPFF, NPLOC4, NR1H3, NR5A1, NTHL1, NTNG2, NUMA1, NUP210, NXN, NXPH4, OLFML2B, OLR1, OTUD7B, OXNAD1, P4HB, PACC1, PADI4, PANX1, PBX1, PCGF3, PCMTD1, PCNX2, PDE4D, PDE4DIP, PDLIM2, PGLYRP4, PHAF1, PHGDH, PIGL, PIK3R5, PITPNM2, PLCB2, PLCH1, PLEKHG3, PNPLA2, POLD3, POR, PPCDC, PPFIBP2, PPM1H, PRAM1, PRDM11, PREP, PRPF19, PRSS23, PRTN3, PTPRE, PXMP2, PYROXD2, QSOX2, QTGAL, RAB27A, RAB40C, RADIL, RALBP1, RASA3, RBM26, RBM47, RCOR1, RCVRN, REEP4, REM2, RFX8, RGL1, RGS10, RGS6, RHOB, RILPL1, RIN2, RIN3, RNASE10, RNF144A, RNF220, RPN1, RPS6KA1, RSPRY1, RYBP, S100A7A, S100A8, S100A9, S1PR2, SBNO2, SCD, SCML4, SCN2B, SEC24D, SEMA4C, SEMA6B, SERGEF, SERPINF1, SERTAD2, SETD1B, SFTPD, SH3RF3, SHF, SKI, SLC12A9, SLC26A1, SLC43A1, SLC44A1, SLC45A4, SLC49A3, SLC51A, SLC67A2, SLC7A11, SLC9D1, SLX9, SMAD3, SMAD7, SMYD5, SND1, SNRPA1, SNTB1, SNX22, SNX29, SORCS2, SORL1, SPIDR, SPIN1, SPIRE2, SPNS2, SPPL3, SPTBN1, SQLE, SREBF2, SSH3, ST14, STK24, STK38L, STKLD1, SULT2A1, SYCN, SYNJ2, TACC1, TACC3, TAF1B, TAMALIN, TARM1, TBC1D1, TBC1D10B, TBCD, TCEA2, TCEANC2, TECR, TEX2, TGOLN2, TK1, TK2, TLR6, TMEM150B, TMEM37, TMEM52B, TMEM63A, TNFRSF10D, TNIP1, TNN, TNS3, TOR3A, TPCN2, TPRKB, TREM1, TRIM27, TRIM35, TRIP6, TRPM2, TSPAN16, TSPAN18, TSPAN32, TTC7A, TTLL5, TUSC2, TVP23A, TXNIP, UACA, UBE2D1, UBR5, UCK2, UGDH, UGT2B15, ULK1, UNC119B, UNC5B, UPF1, USP49, VILL, VMP1, VPS37C, VSTM1, WDR20, WDR49, WDR97, WIPF1, WNT7A, WNT9A, XDH, XXYLT1, YIF1A, YTHDF1, ZBTB46, ZBTB47, ZC3H12D, ZCCHC10, ZCCHC14, ZFPM1, ZNF395, ZNF496, ZNF516, ZNF710, ZNF783, ZNF787, ZNF853, ZNHIT1

Column: supp_ddt430_ddt430supp_tables.xlsx-Supp_Tab_3-Unnamed_2
Caption: Supplementary Data
Genes (18): ABCG1, ACADM, ACADS, AHRR, CPT1A, DHCR24, F2RL3, FADS2, GFI1, MYO5C, OPLAH, PHGDH, RARA, SLC1A5, SLC7A11, TPM1, TXNIP, UGT2B15

Column: supp_ddt430_ddt430supp_tables.xlsx-Supp_Tab_4-annotation; supp_ddt430_ddt430supp_tables.xlsx-Supp_Tab_5-Locus_name; supp_ddt430_ddt430supp_tables.xlsx-Supp_Tab_6-locus_name
Caption: Supplementary Data
Genes (7): ABCG1, CPT1A, DHCR24, MYO5C, SLC25A22, TXNIP, UGT2B15

Column: supp_ddt430_ddt430supp_tables.xlsx-Supp_Tab_4-UCSC_RefGene_Name
Caption: Supplementary Data
Genes (747): ABCG1, ABHD15, ABHD16B, ABHD5, ABR, ACACA, ACAD8, ACAT1, ACOT11, ACOT7, ACSF2, ACSL6, ACTN1, ACVR1B, ADAMTSL2, ADCY4, ADCY7, ADGRG3, ADISSP, ADORA2A, AFF1, AGO2, AGTRAP, AGXT, AHRR, AIF1, AKAP1, ALDH4A1, AMPD2, AMPD3, ANAPC11, ANKS1A, ANKS3, ANO7, ANXA11, AOAH, AP2A1, APBA2, APOL3, ARHGAP25, ARHGAP27, ARHGDIA, ARHGEF10, ARID3A, ARK2C, ARL2, ARL8A, ARRDC1, ASAH1, ASB6, ASB8, ASGR1, ASPSCR1, ATAD3A, ATAD3B, ATG7, ATP6V0C, ATP8A2, AZU1, B4GALT1, B4GALT5, BABAM2, BAHCC1, BAIAP2L1, BAMBI, BCL11A, BFSP1, BICRA, BMP10, BRD2, BRF1, BSN, C11orf21, C4BPA, CA6, CACNA1C, CACUL1, CAMKK1, CAPN2, CAPN3, CARS2, CBFA2T2, CBFA2T3, CCDC12, CCDC85C, CCDC88B, CCDC88C, CCDC92, CCL1, CCND2, CCND3, CD151, CD300C, CD300LG, CD5L, CD6, CD63, CD83, CDC42BPB, CDC73, CDH1, CDH23, CDH5, CDHR2, CDK6, CEACAM6, CEBPE, CENPA, CENPM, CERK, CERS6, CFAP119, CFAP53, CFAP65, CHCHD5, CHD3, CHI3L1, CHLSN, CHRNA3, CHST15, CHSY1, CLASRP, CLCN7, CLDND2, CMIP, CMTM4, CMTR1, CNDP2, CNP, COL23A1, COPG1, CPNE2, CPT1A, CRLF3, CRTC1, CRY2, CSF3, CSNK1D, CTBP1, CTNNBIP1, CTSG, CUL3, CUX1, CXXC5, CYB561, CYB5R2, CYBC1, CYFIP1, CYP2S1, D2HGDH, DAAM2, DAGLA, DAGLB, DAPP1, DAZAP1, DAZAP2, DCAF4L1, DDAH2, DDR1, DEF8, DENND2D, DENND3, DGKD, DHCR24, DHODH, DHRS3, DHRS4L2, DHX16, DMTN, DNAJB12, DNAJC1, DNAJC5, DOCK1, DOCK10, DOCK2, DOK1, DOK3, DST, DUSP28, DYNC1H1, DYNC2I1, EBF4, ECPAS, EGLN1, EHD1, EIF2AK2, EIF2B4, EIF4E3, EIF4G1, ELANE, ELMO3, ELOVL3, ELOVL5, ELOVL6, ENO1, ENTPD1, EPCIP, EPHA2, EPN2, ERBB2, ETS1, ETS2, EXD3, F12, F2RL1, F2RL3, FADS2, FAHD2B, FAIM2, FAM161B, FAM53B, FAM53C, FARSA, FAT3, FBXL6, FBXO38, FBXO6, FCER1G, FCHO1, FCRLB, FER1L5, FES, FHOD1, FLI1, FLT1, FLYWCH1, FNDC3A, FNDC3B, FOLR3, FOSL2, FOXK1, FOXP1, FRY, FTSJ3, FURIN, FUT4, FXYD1, G0S2, GALNS, GALNT12, GALNT2, GAS7, GCNT2, GFI1, GFOD2, GMDS, GNAI2, GNAI3, GNB1, GNG12, GOLT1A, GRK2, GRK4, GRK5, GRK6, GSN, GSTP1, HAGHL, HAL, HCFC2, HDAC4, HDLBP, HHEX, HHIPL2, HIF1A, HIPK2, HLA-DMB, HLX, HNRNPA1, HNRNPM, HOXA5, HPSE, HRH1, HTR3A, HYAL1, IFFO1, IFNGR2, IFT140, IGF2BP3, IGFBP4, IKBKB, IL1RAP, IL27, ILDR1, ILF3, IMPDH1, INAVA, INPP5A, INPP5D, INTS3, INTS6, IQCB1, IQCE, IQSEC1, IRF5, ISL2, ITGA5, ITGAE, ITGAL, ITM2C, ITPK1, ITPRIP, ITSN1, JARID2, KCNE1, KCNE3, KCNK5, KCNQ1, KDM2B, KDM4B, KIAA0513, KIAA0930, KIAA1549L, KIAA1671, KIF13B, KIF1B, KIF6, KIFC3, KLC1, KLF11, KLHL25, KLHL3, KLHL30, KMT5A, KRT17, KRT23, KRT8, KSR1, KY, LAMA3, LAMC3, LARP4B, LARS2, LDLRAD4, LEP, LETM1, LHX6, LMF1, LPCAT1, LRIG1, LRMDA, LRP4, LRP5, LRRC8B, LRRC8D, LRRK1, LSP1, LTA, LTB, LTB4R2, LTBP1, LTC4S, M1AP, MACROD1, MAD1L1, MAEA, MAFG, MAML1, MAN2A2, MAP3K11, MAP4K4, MAPKAPK2, MARCHF8, MARCO, MAST4, MCCC2, MCF2L, MCF2L2, MCM2, MED24, MED29, MEFV, MEIS1, MERTK, METTL22, MFSD2B, MGLL, MGRN1, MICAL2, MICALL2, MIDEAS, MLLT1, MORC3, MPO, MRM3, MRPS7, MS4A3, MS4A6A, MSI2, MSRB1, MTG2, MUS81, MXD4, MYH9, MYLK, MYO18A, MYO1C, MYO1G, MYO5C, MYO9A, MYOZ3, NADK, NADSYN1, NBEAL2, NCF2, NCKAP5L, NCOR2, NDUFS6, NEIL2, NEK7, NFIC, NHERF1, NHSL1, NKG7, NKIRAS2, NLK, NLRC4, NMUR1, NOP10, NOP53, NOTCH4, NPC1, NPFF, NPHP4, NPLOC4, NQO2, NR1H3, NR5A1, NT5C2, NTHL1, NTNG2, NUMA1, NUP210, NXN, NXPH4, OLFML2B, OLR1, OSBPL5, OTUD7B, OVCA2, OXNAD1, P2RX5, P2RY2, P4HB, PACC1, PACSIN2, PADI2, PADI4, PANX1, PBX1, PCK2, PCMTD1, PCNX2, PDE4D, PDLIM2, PEX5, PGLYRP4, PHACTR3, PHGDH, PIGL, PIK3R2, PIK3R5, PILRA, PILRB, PITPNM2, PIWIL2, PKM, PLAGL1, PLAU, PLCB2, PLCH1, PLEK2, PLEKHB2, PLEKHG3, PLIN4, PLTP, PNKD, PNPLA1, PNPLA2, POLD3, POM121, POMC, POR, PPCDC, PPFIBP2, PPIL2, PPM1H, PPP1CB, PRAM1, PRDM11, PRDM15, PRDM16, PRDX5, PREP, PRKAG2, PRKCZ, PRODH, PRPF19, PRR5, PRSS23, PRTN3, PSPC1, PTPRE, PTPRN2, QSOX2, QTGAL, RAB11FIP3, RAB26, RAB27A, RAB37, RAB40C, RAD51B, RADIL, RALBP1, RAPGEF4, RARA, RASA3, RBBP6, RBM19, RBM26, RBM47, RBMS1, RBPJ, RCVRN, REEP4, REM2, RFT1, RFX8, RGL2, RGS10, RGS12, RHBG, RILPL1, RIN2, RIN3, RNASE10, RNASE2, RNASEH2B, RNF144A, RNF149, RNH1, RPN1, RPS9, RPTOR, RREB1, RSPRY1, RYBP, S100A8, S100A9, S1PR1, S1PR2, SBNO2, SCARF1, SCD, SCIMP, SCML4, SCN2B, SEC23B, SEC24D, SEMA4C, SEMA6B, SERPINA1, SERPINB9, SERPINF1, SERTAD2, SERTAD3, SEZ6, SFMBT1, SFTPD, SGO2, SH3BP2, SH3BP5, SH3RF3, SHBG, SHF, SIRPA, SKA3, SLAMF8, SLC12A7, SLC12A9, SLC16A3, SLC1A5, SLC24A4, SLC26A1, SLC26A9, SLC2A6, SLC2A9, SLC36A3, SLC38A10, SLC39A13, SLC43A1, SLC43A3, SLC44A1, SLC45A4, SLC49A3, SLC51A, SLC52A1, SLC66A1, SLC67A2, SLC7A11, SLC7A7, SLC8A1, SLC9D1, SLCO4A1, SLFN12L, SLX4, SLX9, SMAD3, SMG6, SMYD5, SND1, SNRPA1, SNX20, SNX22, SNX29, SOD3, SORCS2, SORL1, SP1, SPAG4, SPI1, SPIDR, SPIN1, SPNS2, SPOCK2, SPRYD4, SPTBN1, SQLE, SRC, SREBF1, SREBF2, SS18L2, SSBP3, SSH3, ST14, ST8SIA6, STK24, STK38L, STKLD1, SYCN, SYNGAP1, SYNGR1, SYNJ2, SYNPO2, SYT5, TACC1, TACC3, TAF1B, TAMALIN, TARM1, TBC1D10B, TBC1D14, TBCD, TCEA2, TESC, TET2, TET3, TEX2, TFDP1, TGM5, THYN1, TK2, TMEM150B, TMEM51, TMEM52B, TMEM63A, TMEM91, TNFRSF10D, TNN, TOR3A, TP53BP2, TPM1, TRAF5, TRAPPC9, TREM1, TREM2, TREML1, TRIM27, TRIM35, TRIM39, TRIM69, TRIM7, TRIP6, TRPM2, TRPM5, TSPAN16, TSPAN18, TSPAN32, TTC39C, TTN, TUSC2, TVP23A, TXNDC17, TXNIP, TYROBP, UBAC2, UBE2L3, UBR5, UCK2, UGDH, UGT2B15, UMODL1, UNC5B, UNG, UPF1, USP14, USP49, VASN, VEGFA, VGLL4, VILL, VMP1, VPS28, VPS37C, WARS1, WDR20, WDR49, WFS1, WIPF1, WLS, WNT5B, WNT7A, XDH, XPNPEP1, XRCC3, XXYLT1, YIF1A, YTHDF1, ZBTB46, ZBTB47, ZC3H12D, ZC3H18, ZCCHC10, ZFPM1, ZMIZ1, ZMYND8, ZNF148, ZNF337, ZNF385A, ZNF395, ZNF496, ZNF516, ZNF783, ZNF787, ZNFX1, ZNHIT1, ZNRF1
